Source: Rummagene, which extracts columns of genes from supplementary tables. Genes are given as human symbols even where the study used another organism, and not in the table's order.

Genes (49): PRR14, ACAN, THBS1, NDUFB2, NDUFA8, COX7C, METTL17, PMEPA1, VLDLR, MOCS3, EHD2, SALL1, CDCA2, DNAJC11, CENPB, ZMYM6, BRI3BP, GRHPR, PIAS2, FAS, FANCI, UBA6, SLC25A15, RPRD1A, POLD2, PDIK1L, COX5B, CEP70, HIP1R, MFF, TLK1, ATP5F1C, DUSP14, IDH3B, GFM2, PBK, COX11, CSTF1, ISCA1, PTPN14, ATAD5, RAB31, DDC, TCHP, BAG6, PSMB4, STAM2, KDM6B, FLNA
Column: 12885_2022_9627_MOESM1_ESM.docx-6-Gene_symbol
Caption: Datasets that met the outcome variables were retrieved and are detailed in Supplementary Table **1**  Additional file 1: Supplementary Table 1. Microarray datasets with survival outcomes (n = 1331). Supplementary Table 2. Microarray datasets with dichotomous outcomes pertaining to adverse events (n = 415). Supplementary Table 3. Pathways enrichment in genes with gain and loss. Supplementary Table 4. Gain and loss regions and associated genes by GISTIC among 32 Taiwanese CRC patients (GISTIC: Genomic Identification of Significant Targets in Cancer, CRC: colorectal cancer). Supplementary Table 5. Complete list of the concurrent gene signature. Supplementary Table 6. Summary of censored case numbers in high- and low-risk groups and area under the curve (AUC) from time-dependent receiver operating characteristic (ROC) curve from survival analysis (gene only model, RFS: relapse-free survival, OS: Overall survival, CRC: colorectal cancer, GEO: gene expression omnibus) with risk-group thresholding set to the 75th percentile

Genes (17): RPS26, HTR1E, RPS20, RPS24, RPS17, RPS13, RPS29, RPS25, RPS15, RPS28, RPS27, RPS21, RPS19, RPS18, RPS16, RPS23, FAU
Column: 12885_2022_9627_MOESM3_ESM.xlsx-Ｓample_info-SNP_microarray
Caption: experiments (SNP microarrays), as well as sample information are detailed in the Additional file **3**  Additional file 3

Paper: PMC9150289
